Gene lists read by software from the paper's tables and supplementary files (Rummagene). Names were converted to human gene symbols, whatever the organism studied; row order is not kept.

Genes (5): ADGRV1 APOE DRD2 GRIN2B OPRM1
Column: 10571_2025_Article_1587.nxml-Table_7-Gene

Paper: PMC12314298
